Paper: PMC8399553
Gene lists read by software from the paper's tables and supplementary files (Rummagene). Names were converted to human gene symbols, whatever the organism studied; row order is not kept.

Column: nutrients-13-02544.nxml--Gene
Caption: genes were found, 12 of which were involved in the regulation of brain function (**Table 3**)  Neuronal gene and its function selected by integration analysisCITSLC6A17MPPED2NPAS3SHANK2NEUROG1RIT1SLC5A7GCSAMKCNN2KCNK13KAT6B
Genes (12): CIT, GCSAM, KAT6B, KCNK13, KCNN2, MPPED2, NEUROG1, NPAS3, RIT1, SHANK2, SLC5A7, SLC6A17
